Paper: PMC3941052
Gene lists read by software from the paper's tables and supplementary files (Rummagene). Names were converted to human gene symbols, whatever the organism studied; row order is not kept.

Column: supp_jcb.201306088_JCB_201306088_TableS1.xlsx-Differentially_Expressed_Genes-Table_S1_Complete_RNA-seq_data_of_control_and_Twist1-expressing_mammary_epithelium_1
Caption: Supplemental Material
Genes (179): ABHD2, ABTB3, ACTA2, ADAMTS1, ADGRF1, ADGRL3, ALCAM, ALDOC, ANKRD44, AOPEP, APOD, ARHGEF6, ASPM, ATOH8, ATP6V0A4, ATP6V1B1, ATP6V1C2, B4GALNT3, BTN1A1, C1QTNF1, CACNA1C, CAPN6, CBFA2T3, CCDC3, CCK, CCL2, CCN4, CD40, CD44, CELF2, CELSR1, CENPF, CHAD, CHI3L1, CHRDL2, CITED2, CLDN2, CLIC6, COL6A1, CRABP1, CRIP1, CSMD1, CXCL12, CYP24A1, CYTH3, DENND2B, DKK3, DLX3, DNAJA4, DNM1, DUSP1, EFNB2, EGFL6, EMILIN1, EMP3, ENPP3, EPHX2, FADS1, FAT4, FBN2, FBP2, FCGBP, FIBIN, FOXI1, FRAS1, FREM2, FUT1, FUT2, GABRP, GARNL3, GBP6, GLI2, GPC1, GPD1, GPR15LG, GRAMD1B, GSN, HEG1, HEPACAM2, HEY1, HIPK2, HSD17B7, HSPB1, IDH1, IGFBP4, IGFBP5, INF2, ITGA8, ITGB3, ITGB5, KCNJ2, KCNN4, KIT, LALBA, LHFPL2, LIPA, LRG1, LRRC36, ME1, MET, MFGE8, MME, MRC2, MUC15, MXRA8, NCAM1, NES, NQO1, NT5E, NTNG1, NUDT4, OLFML3, OSGIN2, PAM, PAMR1, PCDH18, PCOLCE, PDLIM3, PDZD2, PDZK1IP1, PLEKHG1, PLET1, PLXNA4, PRKAA2, PRKD1, PROM1, PRRX2, PTGES, PTGS1, PTPRU, PTPRZ1, PXDN, RASGEF1C, RB1, RDH10, SAMHD1, SDC3, SEMA5A, SEPTIN8, SIPA1L2, SLC25A36, SLC27A2, SLC5A8, SLC5A9, SLCO1A2, SNORC, SORCS2, SPHK1, SPOCK2, SPP1, ST3GAL4, ST8SIA2, STARD5, SUSD5, TF, TFCP2L1, TGFBI, TGFBR2, THBS2, THEM5, TIMP3, TLL2, TMEM200B, TNFRSF21, TPCN1, TRPV4, TTYH2, TWIST1, UNC5B, VAMP1, VASN, VCAN, VDR, VTCN1, WDR72, WFDC3, ZCCHC24, ZNF521, ZYX
